Gene lists read by software from the paper's tables and supplementary files (Rummagene). Names were converted to human gene symbols, whatever the organism studied; row order is not kept.

Genes (7): CA1 CA2 CA3 CA4 CA5A CA6 CA7
Column: main.nxml--Strains
Caption: nystatin (control) antifungal agent against the planktonic pathogenic C. albicans strains are reported in **Table 1**  Minimal inhibitory and Fungicidal Concentrations (MIC/MFC) of EONE against C. albicansMICATCC 90028CA1CA2CA3CA4CA5CA6CA7

Paper: PMC7785440
